Paper: PMC11383970
Source: Rummagene, which extracts columns of genes from supplementary tables. Genes are given as human symbols even where the study used another organism, and not in the table's order.

Column: 41598_2024_Article_71755.nxml-Table_1-has-mir-185-3p
Genes (14): BARHL1, CACNA1C, CNOT3, FOLR1, HMGA1, IDS, MECP2, MTHFSD, PPP2CA, SEMA3F, SLC10A3, SOX4, TMEM63C, VPS37C

Column: 41598_2024_Article_71755.nxml-Table_1-has-mir-218-2-3p
Genes (7): ARID5B, HOOK1, OLA1, POLR3E, PPP2CA, STAU1, ZNF268

Column: 41598_2024_71755_MOESM1_ESM.docx-2-Name
Genes (13): AAK1, APEX1, ATP6V0D2, CACNA1C, CD83, CNOT3, CXCL10, NUFIP2, PLCB1, TLR9, TMEM63C, VMA12, ZC3H12C
